Paper: PMC6131940
Source: Rummagene, which extracts columns of genes from supplementary tables. Genes are given as human symbols even where the study used another organism, and not in the table's order.

Column: 12950_2018_Article_194.nxml--Chemokines_Pg_ml
Caption: Table **3**  Univariate and multivariate regression analyses of CCLs independently associated with reduced eGFR in transplant patientsStandardized coefficientCCL1CCL4CCL15CCL27CXCL8CXCL10
Genes (19): CCL5, CCL27, CCL2, CCL4, CCL24, CCL26, CXCL12, CCL11, CCL3, CCL15, CXCL8, CCL21, CXCL13, CXCL5, CCL13, CCL17, CXCL10, CCL8, CCL1

Column: 12950_2018_Article_194.nxml--Variables
Caption: Table **3**  Univariate and multivariate regression analyses of CCLs independently associated with reduced eGFR in transplant patientsStandardized coefficientCCL1CCL4CCL15CCL27CXCL8CXCL10
Genes (6): CCL4, CXCL8, CCL15, CCL1, CCL27, CXCL10
